Gene lists read by software from the paper's tables and supplementary files (Rummagene). Names were converted to human gene symbols, whatever the organism studied; row order is not kept.

Genes (1767): AAK1, AARS1, AARSD1, AASDHPPT, ABCA3, ABCB7, ABL2, ABLIM1, ABR, ABRAXAS2, ACACA, ACACB, ACER3, ACLY, ACOT13, ACOT7, ACP1, ACSL6, ACTB, ACTG1, ACTN2, ACTR10, ACTR1A, ACVR2B, ADAM23, ADAR, ADARB1, ADARB2, ADAT1, ADCY9, ADCYAP1, ADD1, ADD3, ADIPOR2, ADSL, AEBP1, AFF1, AFTPH, AGAP4, AGK, AGO2, AGPAT3, AHNAK2, AHR, AIFM3, AJAP1, AK5, AKAP11, AKAP8L, AKIRIN1, AKIRIN2, AKR1A1, ALDOA, ALKBH5, AMER2, AMER3, AMIGO1, AMPH, ANAPC13, ANAPC5, ANAPC7, ANK2, ANKHD1-EIF4EBP3, ANKLE1, ANKMY2, ANKRD10, ANKRD13A, ANKRD13D, ANKRD29, ANO3, ANP32B, ANXA6, ANXA7, AP1G1, AP1S1, AP1S3, AP2A2, AP2M1, AP2S1, AP3M2, APLP2, APOBEC3A, APOO, ARAP1, ARF1, ARF5, ARFGEF3, ARHGAP27, ARHGAP32, ARHGAP35, ARHGEF9, ARID4B, ARIH1, ARK2C, ARPC1A, ARPC5L, ARRDC2, ARSG, ARV1, ASAH1, ASAH2B, ASB3, ASB6, ASMTL, ASNS, ATCAY, ATF1, ATF7IP, ATG12, ATG5, ATG7, ATIC, ATOH8, ATOX1, ATP1A1, ATP1A3, ATP1B1, ATP2A2, ATP2B2, ATP5F1A, ATP5F1B, ATP5F1C, ATP5IF1, ATP5MC1, ATP5MF, ATP5MJ, ATP5MK, ATP5PO, ATP6AP1, ATP6AP2, ATP6V0E1, ATP6V1A, ATP6V1B2, ATP6V1C1, ATP6V1D, ATP6V1E1, ATP6V1F, ATP6V1G2, ATP6V1H, ATP8A2, ATP8B1, ATP9A, ATRN, ATRNL1, ATXN10, AURKAIP1, AXIN1, AZGP1, AZI2, B3GALT6, B4GALT7, BABAM2, BAG5, BAG6, BANP, BASP1, BBX, BCAP29, BCAS2, BCCIP, BCL6, BCORL1, BCS1L, BDH1, BEND5, BEX1, BFAR, BGN, BICD1, BICRAL, BIN1, BLTP2, BLVRA, BLVRB, BLZF1, BMERB1, BMP1, BMPER, BMPR1B, BNIP3L, BOC, BOD1L1, BOLA3, BOP1, BRD3, BRD4, BRD9, BRSK2, BRWD1, BRWD3, BSCL2, BTBD10, BUD31, C12orf43, C14orf119, C1QTNF5, C1orf115, C1orf162, C1orf21, C1orf216, C2orf15, CA10, CABYR, CACFD1, CACNA2D3, CACNB2, CACNG3, CADM1, CADPS, CALM3, CALY, CAMK2A, CAMK2B, CAMKK1, CAMKK2, CAMKV, CAMSAP1, CAMSAP2, CANX, CAP1, CAPNS1, CAPRIN1, CAPRIN2, CAPS, CASC3, CASKIN1, CASP8AP2, CAST, CATSPER2, CBL, CBR4, CCAR1, CCAR2, CCDC120, CCDC152, CCDC174, CCDC25, CCDC3, CCDC92, CCK, CCKBR, CCNA1, CCNH, CCT2, CCT4, CCT5, CD151, CD2BP2, CD320, CDC123, CDC16, CDC37, CDC42, CDC42EP4, CDC42SE2, CDC5L, CDIP1, CDK10, CDK13, CDK2AP1, CDK2AP2, CDK5, CDK6, CDK7, CDS1, CELF2, CELF5, CEP135, CEP15, CEP19, CEP295, CEP350, CEPT1, CETN2, CFAP263, CFAP68, CFD, CFDP1, CFLAR, CHCHD2, CHCHD6, CHD4, CHGB, CHMP2A, CHN1, CHRM1, CHRNA5, CHST12, CIC, CIRBP, CISD1, CITED1, CKAP5, CLDN15, CLIP3, CLMN, CLN8, CLPP, CLTA, CLTB, CLTC, CLU, CMAS, CMBL, CMKLR2, CMTM3, CNIH3, CNNM2, CNNM3, CNOT10, CNOT2, CNOT6, CNR1, CNRIP1, CNST, CNTNAP2, COL26A1, COLGALT1, COMMD1, COMMD3, COMMD4, COMMD9, COPG1, COPS3, COPS4, COPS5, COPS6, COPZ1, COQ9, COX4I1, COX5B, COX6B1, CPNE4, CPNE6, CPNE7, CPQ, CREB1, CREB5, CREBBP, CRELD1, CRMP1, CRTC2, CRYAB, CRYM, CRYZL1, CSE1L, CSK, CSRNP1, CSRP1, CTBP2, CTDSP1, CTDSP2, CTXN1, CUEDC1, CUEDC2, CUL1, CUL3, CUTA, CWF19L2, CXCL14, CXCL8, CXCR4, CXXC1, CYB561, CYB5D1, CYFIP2, CYRIB, CZIB, DBF4, DBT, DCAF10, DCAF6, DCAF7, DCLK1, DCTN1, DCTN2, DDA1, DDAH2, DDIT4, DDIT4L, DDR1, DDR2, DDX1, DDX10, DDX17, DDX25, DDX41, DDX50, DENND4C, DENR, DFFA, DGCR8, DGKB, DGKG, DGUOK, DHCR24, DHRS7B, DHTKD1, DHX16, DHX30, DIP2B, DIPK1A, DIXDC1, DLGAP2, DLGAP4, DLX1, DMAC1, DMAP1, DMRTC1, DNAAF6, DNAJA4, DNAJB6, DNAJC1, DNAJC21, DNAJC30, DNAJC5, DNAJC7, DNAJC8, DNAL4, DNHD1, DNM1, DNM1L, DNM2, DNM3, DNTTIP1, DOK1, DOP1A, DPCD, DPP10, DPP6, DPP9, DRAM2, DRC11, DSN1, DST, DSTN, DTD1, DTNA, DTX2, DUSP19, DUSP8, DYNC1H1, DYNC1I1, DYNC1LI2, DYNLRB1, DYNLT3, DYRK2, DYRK4, DZIP3, EAPP, EBP, ECH1, ECHDC1, ECHS1, EDC3, EDF1, EFNB3, EGR1, EHD1, EHD2, EHD3, EID2, EIF1, EIF2B1, EIF2B3, EIF2S2, EIF3B, EIF3C, EIF3D, EIF3G, EIF3H, EIF3K, EIF5A, EIF5B, EIPR1, ELAVL3, ELAVL4, ELF1, ELF2, ELMO1, ELOB, ELOVL6, EMC1, EMC4, EML3, EMP3, EMSY, EMX2, ENC1, ENO2, ENTPD6, EOLA1, EP300, EP400, EPB41L3, EPB41L4B, EPC1, EPCIP, EPHB4, EPHX4, EPM2AIP1, EPRS1, ERAP2, ERBIN, ERC2, ERCC1, ERCC3, ERCC5, ERLEC1, ESF1, ETV6, EVA1B, EVL, EXO5, EXOC6, EXOSC1, EXOSC2, EXTL1, EZR, F12, FAABTP, FABP3, FADS3, FAHD2A, FAM107A, FAM120A, FAM162A, FAM168A, FAM168B, FAM20B, FAM217B, FAM222A, FAM241B, FAM3C, FAM43A, FAM53B, FAM89A, FANCC, FAR2, FARSA, FARSB, FASN, FAU, FAXC, FBXL14, FBXL2, FBXL22, FBXL3, FBXO16, FBXO34, FBXO38, FBXO7, FBXW12, FBXW4, FCAR, FDFT1, FGF12, FGF13, FH, FHOD3, FIBP, FICD, FIG4, FKBP14, FKBP1B, FKBP2, FKBP5, FLNA, FNBP1, FOXG1, FOXJ3, FOXN3, FOXO1, FOXO4, FRMD4A, FRMPD2, FSD1, FTO, FUT6, FXN, FXR1, FXYD7, FYN, FYRD1, FZD9, GABBR1, GABBR2, GABRB3, GABRG2, GADD45GIP1, GAP43, GAPDH, GARIN5A, GARRE1, GAS2L1, GCC1, GDE1, GDPD1, GET4, GFAP, GGA3, GGNBP2, GINM1, GLG1, GLO1, GLOD4, GLRB, GLRX5, GLS, GLS2, GLT1D1, GLTP, GMPR, GNA11, GNAI2, GNAS, GNB2, GNB5, GNG3, GNL3L, GNPNAT1, GOLGA2, GOLGB1, GOLIM4, GOT1, GOT2, GPATCH2L, GPBP1, GPER1, GPHN, GPM6A, GPR146, GPR155, GPRASP1, GPRASP2, GPRC5B, GPX4, GRHPR, GRIA1, GRIN1, GRM8, GRPEL1, GSK3B, GSS, GSTA4, GSTO1, GTF2B, GTF2F1, GTF3A, GUCY1B1, H2BC5, H4C3, HABP4, HACL1, HAGH, HARS1, HAX1, HBQ1, HBS1L, HDHD2, HES4, HEXD, HEXIM1, HIGD1B, HIKESHI, HINT1, HIPK2, HIVEP2, HK1, HLA-DPB1, HMBOX1, HMGCLL1, HMGN2, HPRT1, HPSE, HS6ST3, HSBP1, HSD17B7, HSDL1, HSP90AB1, HSPA8, HSPA9, HSPB2, HSPB3, HTT, IARS1, ICA1, ICAM5, ICMT, IDH3A, IDH3G, IDS, IFI16, IFI6, IFNAR2, IFT22, IFT43, IFT88, IGF2BP2, IK, IKBKB, IKZF4, IL33, IMMT, IMPDH2, INA, INIP, INO80D, INPP4B, INPPL1, INSIG1, INSM2, INTS10, INTS12, IPO5, IQGAP1, IQSEC1, IRF2BP2, IRF7, ISYNA1, ITCH, ITFG1, ITGB1BP1, ITGB2, ITGB4, ITGB5, ITPKB, ITPRIPL2, JADE3, JAK1, JAKMIP1, JOSD1, JPT1, JUND, KANK2, KANSL1, KANSL3, KAT6A, KBTBD11, KBTBD6, KCNF1, KCNG1, KCNJ10, KCNK12, KCNN3, KCTD1, KCTD20, KDELR1, KDELR2, KDM1A, KDM2A, KIAA0408, KIAA0513, KIF13B, KIF17, KIF1B, KIFAP3, KIFBP, KIZ, KLC1, KLF15, KLF4, KLHDC9, KLHL17, KLHL27, KLHL8, KLK7, KLKB1, KMT5B, KMT5C, KRT17, KRT222, KRT8, KTN1, L1CAM, LAMB2, LAMP5, LANCL2, LARGE1, LARP6, LATS2, LDB2, LDHA, LDHB, LDLRAD3, LEPROT, LETMD1, LGALS8, LGI1, LHX2, LHX6, LIME1, LIN7B, LMBR1, LMNA, LMO3, LMO4, LRCH4, LRFN5, LRP11, LRPPRC, LRRC2, LRRC32, LRRC3B, LRRC41, LRRC49, LRRC4C, LRRC8B, LRRFIP1, LSM12, LSM7, LSS, LTA4H, LYN, M6PR, MAD2L1BP, MADD, MAEA, MAEL, MAFF, MAGEB10, MAGED1, MAGED2, MAML1, MANBAL, MAP1B, MAP1LC3B, MAP2K1, MAP2K4, MAP2K5, MAP3K11, MAP3K5, MAP4, MAP4K4, MAP6, MAP7D2, MAPK10, MAPK14, MAPK9, MAPKAPK2, MAPRE2, MARK3, MAST3, MBTD1, MCHR1, MCM7, MCM8, MCTS1, MDH1, MDH2, MDP1, ME3, MECOM, MED13L, MEF2C, MEPCE, MEST, METTL26, METTL2A, METTL3, MFF, MFHAS1, MICU1, MID1IP1, MIDN, MIGA1, MINDY1, MINK1, MKKS, MKLN1, MKRN1, MLIP, MLLT11, MLXIP, MMAB, MMD, MOAP1, MOB3A, MOB3B, MOB3C, MOB4, MORC4, MORN4, MOXD1, MPP1, MPPE1, MPPED1, MPPED2, MPRIP, MPV17, MRAS, MRPL23, MRPL24, MRPL27, MRPL34, MRPL36, MRPL4, MRPL40, MRPL46, MRPL47, MRPL55, MRPL57, MRPL58, MRPL9, MRPS11, MRPS15, MRPS17, MRPS21, MRPS22, MRPS23, MRPS25, MRPS30, MRPS35, MRPS9, MRTO4, MSC, MSH3, MSI2, MSL2, MT1F, MT1X, MT2A, MTF1, MTFR1L, MTHFD1, MTPAP, MTPN, MTX2, MUTYH, MXD4, MXI1, MYDGF, MYG1, MYL5, MYO9B, MYOT, N4BP2, NAA38, NACA, NACC2, NADK, NAGPA, NAP1L3, NAP1L5, NAPA, NAPB, NAPG, NARF, NARS1, NAV1, NAV2, NAV3, NCALD, NCAM2, NCDN, NDE1, NDFIP1, NDFIP2, NDN, NDRG3, NDRG4, NDUFA2, NDUFA6, NDUFA7, NDUFA8, NDUFA9, NDUFAB1, NDUFAF3, NDUFAF5, NDUFB10, NDUFB5, NDUFB7, NDUFS6, NDUFS7, NDUFV1, NDUFV2, NDUFV3, NECAB1, NECAB2, NECAP1, NELFA, NELFCD, NELFE, NELL2, NETO2, NEUROD6, NFASC, NFIA, NFIC, NFKB1, NFKBIA, NFX1, NGEF, NGLY1, NHP2, NIBAN2, NIF3L1, NIN, NIPA1, NIT2, NKD2, NKX2-2, NLN, NLRP1, NME5, NME7, NMRAL1, NOA1, NOL9, NOP16, NOP56, NOVA1, NPAS3, NPDC1, NPM1, NPM3, NPRL3, NPTX1, NPTX2, NPTXR, NPY, NQO2, NR2F1, NRCAM, NRIP2, NRN1, NRSN1, NRXN2, NRXN3, NSDHL, NSF, NSG1, NSG2, NSL1, NSMCE1, NT5C2, NT5C3B, NT5DC2, NT5DC3, NTMT1, NTPCR, NUBP1, NUCKS1, NUDC, NUDCD3, NUDT11, NUDT18, NUDT2, NUDT9, NUP43, NUP50, NUTF2, NVL, NXPE2, OAS1, OAT, OCA2, OCIAD1, OCIAD2, ODR4, OLA1, OLAH, OLFM1, OMG, OPA1, OPTN, ORAI2, ORC3, ORC5, OSCP1, OSGEP, OSTF1, OVOL2, OXCT1, OXLD1, P2RX5, P4HTM, PABPC1, PACS2, PACSIN1, PAFAH1B1, PAFAH2, PAIP2, PAK1, PAK3, PAK5, PAM, PAPOLA, PARK7, PARP1, PARP2, PAX6, PBOV1, PCBP2, PCF11, PCMT1, PCOLCE, PCSK1, PCSK5, PCYOX1, PCYOX1L, PDCD6, PDCD6IP, PDCD7, PDE1A, PDE2A, PDE4C, PDGFRB, PDHA1, PDHB, PDIA4, PDLIM5, PDPK1, PDPR, PDZD11, PEBP1, PEF1, PER1, PEX11B, PFDN2, PFDN4, PFDN5, PFKM, PFN2, PGK1, PGM2L1, PGRMC1, PHB1, PHB2, PHF10, PHF2, PHF21A, PHKA2, PHLPP2, PI4KA, PIAS2, PIAS4, PIEZO2, PIN1, PITHD1, PITPNA, PITPNB, PITRM1, PLEC, PLEKHB2, PLIN3, PLK2, PLXDC2, PLXNB1, PM20D2, PMP2, PMPCA, PNCK, PNMA2, PNMA8A, PODN, PODXL2, POGK, POLK, POLR2C, POLR2J, POLR3A, POLR3C, POMT2, POU2F1, PPEF1, PPIA, PPIB, PPIH, PPM1E, PPME1, PPP1R11, PPP1R2, PPP1R7, PPP2R1A, PPP2R2B, PPP2R2D, PPP4R2, PPP4R4, PPT1, PQBP1, PRDM2, PRELP, PREP, PRKAG1, PRKAR1B, PRKAR2B, PRKCB, PRKCD, PRKCG, PRKCZ, PRKD2, PRKX, PRMT7, PRMT8, PRPF6, PRPS2, PRR11, PRRC2C, PRSS3, PRUNE2, PSEN2, PSENEN, PSIP1, PSMA1, PSMA5, PSMB1, PSMB2, PSMB3, PSMB4, PSMB7, PSMC1, PSMC4, PSMD1, PSMD11, PSMD13, PSMD14, PSMD4, PSMD7, PSMD8, PSME3IP1, PSMG1, PSMG2, PTAR1, PTBP1, PTBP3, PTH1R, PTH2R, PTMA, PTP4A1, PTP4A2, PTPN3, PTPRT, PTRH2, PTTG1IP, PURA, PWP1, PWWP3B, PXDC1, PYCR3, PYGM, QNG1, QTMAN, QTRT2, R3HDM1, RAB11FIP3, RAB13, RAB22A, RAB29, RAB2A, RAB6A, RAB6B, RABEP1, RABGEF1, RABGGTB, RABL6, RAC1, RAD51B, RAD51C, RAI14, RALBP1, RAN, RANBP10, RAPGEF3, RAPGEF4, RASAL1, RASEF, RASL11B, RASL12, RASSF1, RASSF4, RBBP5, RBFOX1, RBM12B, RBM14, RBM25, RBM39, RBM4B, RBMX, RBP4, RBPMS2, REEP1, REEP5, RELA, REPS1, RETREG1, RETREG2, RFLNB, RFX1, RGS3, RGS4, RGS6, RGS7, RHBDD2, RHOBTB3, RHOG, RHOQ, RIMS1, RITA1, RNF170, RNF175, RNF181, RNF216, RNF34, RNF8, RNFT2, RNMT, RNPC3, RNPEPL1, ROMO1, RPA1, RPA3, RPH3A, RPL15, RPL17, RPL19, RPL32, RPL35A, RPS15, RPS6KL1, RRAGA, RRAGB, RRP36, RSPH10B2, RTL8C, RTN1, RTN3, RTN4IP1, RTRAF, RUFY3, RUNDC1, RUVBL1, RUVBL2, RWDD2A, RWDD2B, RYBP, RYK, S100A6, SAFB2, SAMD1, SAMM50, SAP18, SASH1, SATB2, SC5D, SCAF11, SCAF4, SCAMP2, SCCPDH, SCG2, SCG3, SCG5, SCN11A, SCN2B, SCN3B, SCOC, SDC3, SDHB, SEC14L1, SEC22C, SEH1L, SELENOI, SEMA3E, SERINC3, SERPINB6, SERPINE2, SERPINI1, SERTAD1, SEZ6L, SF3B5, SFSWAP, SGIP1, SGK3, SGPP2, SGSM2, SH3BGRL2, SH3KBP1, SHANK2, SIPA1L1, SIRT7, SIX5, SLC11A2, SLC12A7, SLC16A14, SLC16A9, SLC17A7, SLC1A1, SLC1A5, SLC20A1, SLC25A1, SLC25A14, SLC25A46, SLC26A4, SLC27A4, SLC2A3, SLC30A3, SLC35B1, SLC35E1, SLC35F3, SLC38A2, SLC39A10, SLC39A9, SLC44A1, SLC4A2, SLC5A3, SLC60A1, SLC6A12, SLC6A15, SLC9A6, SLCO3A1, SLCO4A1, SLIRP, SLITRK1, SLITRK5, SMAD5, SMARCA4, SMARCC1, SMC3, SMG5, SMIM19, SMURF2, SMYD2, SMYD3, SMYD5, SNAP25, SNCA, SNCG, SND1, SNRNP25, SNRNP48, SNRPA, SNRPD2, SNRPD3, SNRPN, SNU13, SNX10, SNX6, SOD1, SORBS1, SORBS3, SOX9, SP1, SPAG9, SPARC, SPARCL1, SPATA33, SPATA7, SPATS2, SPEN, SPG7, SPHKAP, SPIN3, SPINT2, SPOCK1, SRD5A1, SRD5A3, SRGAP1, SRP54, SRP72, SRRM2, SRRM4, SRRT, SRSF12, SRSF2, SRSF3, SRSF5, SSBP2, SSH1, SST, SSX2IP, ST3GAL1, STAMBPL1, STAR, STARD10, STAT4, STAT5A, STAU2, STEAP2, STK11, STK38, STK40, STMN1, STMN2, STON1, STX12, STX18, STX1A, STX8, STXBP1, STXBP5, SUB1, SUCLA2, SUGT1, SULT4A1, SUMO1, SUPT16H, SUPT7L, SUPV3L1, SURF2, SUSD4, SUV39H2, SV2B, SVOP, SYAP1, SYMPK, SYN2, SYNGR3, SYNJ2BP, SYNM, SYNPR, SYP, SYT1, SYT13, SYT4, SYT5, SZRD1, TAF15, TAF1D, TAF9, TAGLN3, TAOK1, TARBP1, TARBP2, TBC1D19, TBC1D2B, TBC1D7, TBL1X, TBL1XR1, TCEA2, TCEANC2, TCERG1L, TCF25, TCF3, TCIRG1, TCP11L1, TEAD2, TECR, TEP1, TERF2IP, TFB1M, TFEB, THEM4, THOC7, THRA, THUMPD3, THY1, THYN1, TIMM23, TIMM50, TIMMDC1, TJP2, TLN2, TM2D1, TM2D2, TM2D3, TM7SF2, TMBIM4, TMCO6, TMED4, TMEFF2, TMEM121B, TMEM126A, TMEM127, TMEM130, TMEM138, TMEM14A, TMEM14B, TMEM17, TMEM25, TMEM268, TMEM50A, TMEM74, TMEM97, TMSB10, TNFRSF10B, TNFRSF1A, TNFSF15, TNNI3K, TNPO1, TNPO2, TNRC6A, TNS3, TNXB, TOLLIP, TOMM20, TOMM22, TOMM70, TP53INP1, TPGS2, TPI1, TPP2, TPRG1L, TPRN, TRABD, TRAF5, TRAP1, TRAPPC12, TRAPPC2L, TRAPPC5, TRIAP1, TRIM37, TRIM44, TRIM56, TRIM58, TRIM74, TRIP10, TRIP12, TRMT5, TRO, TSC22D2, TSC22D3, TSG101, TSLIG3A, TSLIG3B, TSPAN13, TSPAN7, TSPYL5, TSR2, TTBK2, TTC1, TTC17, TTC19, TTC3, TTC9C, TTF2, TTLL1, TUB, TUBA1B, TUBA1C, TUBA4A, TUBB, TUBB3, TUBB4B, TUBGCP2, TUBGCP3, TXN, TYW3, UBA52, UBE2D2, UBE2H, UBE2L3, UBE2N, UBE2T, UBE2V2, UBE2W, UBE2Z, UBFD1, UBLCP1, UBN1, UBXN2A, UCHL1, UGCG, UGGT2, UGP2, UNC13A, UNKL, UQCR10, UQCRC2, UROS, USP11, USP14, USP42, USP47, USP54, UTP4, VASP, VDAC2, VEZF1, VGLL4, VIP, VIRMA, VPS16, VPS28, VPS33B, VPS35, VPS35L, VPS39, VPS41, VPS45, VPS8, VSNL1, VTA1, WARS1, WASF1, WASHC3, WDR20, WDR47, WDR54, WDR5B, WDR7, WDR70, WDR82, WNK1, WNT10B, WWC3, XIAP, XRCC2, XRCC6, YARS2, YJEFN3, YPEL5, YWHAB, YWHAG, YWHAZ, YY1, ZBED5, ZBTB16, ZBTB20, ZBTB40, ZBTB5, ZBTB7A, ZC2HC1A, ZC3H11A, ZC3H14, ZCCHC17, ZCCHC24, ZDHHC23, ZDHHC8, ZFAND2A, ZFC3H1, ZFHX3, ZFP36L1, ZHX3, ZMAT2, ZMAT3, ZMYND10, ZNF133, ZNF136, ZNF14, ZNF148, ZNF160, ZNF184, ZNF22, ZNF25, ZNF26, ZNF263, ZNF264, ZNF3, ZNF395, ZNF415, ZNF417, ZNF420, ZNF430, ZNF440, ZNF449, ZNF454, ZNF462, ZNF480, ZNF524, ZNF526, ZNF544, ZNF549, ZNF554, ZNF562, ZNF566, ZNF57, ZNF577, ZNF584, ZNF585A, ZNF587, ZNF593, ZNF621, ZNF665, ZNF706, ZNF830, ZNF839, ZWINT
Column: 1752-0509-7-121-S1.xls-Sheet1-Gene_Name
Caption: Datasets for the study included A GSE528**1**  Additional file 1Datasets A, B and C: (the primary data). Dataset D: Tiered consistency scores for all scored genes  Click here for file

Paper: PMC3827844
